Paper: PMC4828651
Gene lists read by software from the paper's tables and supplementary files (Rummagene). Names were converted to human gene symbols, whatever the organism studied; row order is not kept.

Column: srep24236.nxml--Differentially_expressed_molecules_in_KCOT_common_tumor_cluster
Caption: **Table 3**  Results of IPA Upstream analysis indicating significantly (p < 0.05) differentially expressed molecules in KCOT clustersMolecule TypeTranscription regulatorMXI1E2F6KDM5BTP53FOXL2HIF1ASP1JUNPPRC1FOXM1CytokineCSF2CD40LGIL17ATNFKinasePLK1TRIB3CDKN1ALigand-dependent nuclear receptorPGREnzymeTRAF2ComplexIgGI kappa b kinaseGroupJnkE2fGrowth factorFGF2TransporterTransmembrane receptorMature micrornaTranslation regulatorPeptidaseG-protein coupled receptorOtherPPP2R5CUXTRABL6HSPB2Differentially expressed molecules in KCOT “secretory ameloblast cluster”Differentially expressed molecules in KCOT “odontoblast cluster”SMARCE1
Genes (25): PGR, IL17A, SMARCE1, TNF, FOXL2, HSPB2, UXT, MXI1, PPRC1, TRAF2, JUN, FOXM1, HIF1A, SP1, RABL6, E2F6, CSF2, PLK1, TP53, TRIB3, PPP2R5C, FGF2, CDKN1A, CD40LG, KDM5B
